Paper: PMC10113550
Source: Rummagene, which extracts columns of genes from supplementary tables. Genes are given as human symbols even where the study used another organism, and not in the table's order.

Column: fimmu-14-1152572.nxml--Molecules_Mechanisms
Genes (5): CCL2 CCR7 ELANE MMP9 NCAM1
